Paper: PMC5351652
Source: Rummagene, which extracts columns of genes from supplementary tables. Genes are given as human symbols even where the study used another organism, and not in the table's order.

Column: oncotarget-08-6555-s002.xlsx-mRNA_Upregulation-GeneSymbol
Genes (38): AHNAK2 APOC1 APOLD1 C3 CA9 CD36 CDCA7L CLEC12A COL23A1 COXFA4L2 CP DOC2A EFCAB3 EGLN3 ESM1 FCGR3A GDF6 HILPDA HK2 IGFBP3 INHBB KSR1 LAMA4 LOX LPCAT1 MUC12 MUC3A MYC MYO3A NETO2 OLFML2A PCSK6 PLIN2 PTHLH RGS5 SEMA5B SERPINE1 VWF

Column: oncotarget-08-6555-s002.xlsx-mRNA_Downregulation-GeneSymbol
Genes (38): AFM ALB ALDOB AQP2 ASB15 CALB1 CLCNKB CRYAA CYP27B1 CYP4F2 DDN DIO1 DPEP1 EGF ESRP1 FXYD4 HPD IYD KCNJ1 KLK6 KLK7 KNG1 PAH SCNN1A SERPINA5 SLC12A1 SLC12A3 SLC13A3 SLC22A8 SLC26A7 SLC34A1 SLC36A2 SLC4A1 SOST TMEM52B TMPRSS4 UPP2 XPNPEP2
